Source: Rummagene, which extracts columns of genes from supplementary tables. Genes are given as human symbols even where the study used another organism, and not in the table's order.

Genes (9): CDH1, CDH2, EPCAM, FN1, KRT18, KRT19, KRT7, KRT8, SERPINE1
Column: 41467_2024_55140_MOESM10_ESM.xlsx-Figure_8D-Genes_from_Yu_EMT

Genes (19): AGR2, CD37, CD53, CD7, EFHD1, EPCAM, FCGR3A, KRT18, KRT19, KRT7, KRT8, MGP, MUC16, PGR, PIP, PTPRC, SCGB2A1, SERPINA3, WFDC2
Column: 41467_2024_55140_MOESM10_ESM.xlsx-Sup_Fig_S8D-RPM_value

Paper: PMC11696112 (part 3 of 3)
